Paper: PMC5998651
Gene lists read by software from the paper's tables and supplementary files (Rummagene). Names were converted to human gene symbols, whatever the organism studied; row order is not kept.

Column: main.nxml--Sample
Caption: as well as more uncommon mutations (e.g. KRAS c.351A>T (p.K117N) or NRAS c.437C>T (p.A146V)). **Table 2**  Non-pathogenic mutations detected with NGS in samples used to determine the precision. Several alterations not known to have therapeutically impact so far were detected with NGSRepetition 1Multiplex reference standardALKBRAFEGFRERBB2ERBB3ESR1KITPDGFRAPIK3CATumor sample 1Tumor sample 2
Genes (9): KIT PIK3CA EGFR PDGFRA ERBB3 ALK ESR1 BRAF ERBB2
